Gene lists read by software from the paper's tables and supplementary files (Rummagene). Names were converted to human gene symbols, whatever the organism studied; row order is not kept.

Genes (35): ACHE, ARID1A, ATP5F1A, ATP6V0A2, B4GALNT1, BCL2L2-PABPN1, CCND3, CDK6, CPA2, CTU1, DLL1, ELP4, EPC1, FDX2, HSPA8, IDI1, IL7R, JAK1, JSRP1, LILRB5, MED23, MSI2, MSMO1, NBPF11, NOTCH1, PCSK7, PIWIL2, POLR2J3, RPL13A, SLC25A20, SYNCRIP, TACC2, TCERG1, TMC1, ZBTB1
Column: BLOODA_ADV-2023-010380-mmc2.xlsx-Overlap_Neg-Overlapping_genes_targeted_by_sgRNAs_that_are_negatively_selected_in_both_CB-103_vs_DMSO_and_GSI_vs_DMSO_condition; BLOODA_ADV-2023-010380-mmc2.xlsx-Overlap_Neg-Unnamed_7
Caption: Supplemental Data 1

Genes (18): AASS, CLU, CTSO, ECH1, EXT1, EXTL3, HECTD3, HTR3E, KIAA1143, MOCOS, MYO1A, OR5AR1, OXNAD1, PIK3R1, TRIM23, TTC17, UBE2R2, ZNF449
Column: BLOODA_ADV-2023-010380-mmc2.xlsx-Overlap_Pos-Overlapping_genes_targeted_by_sgRNAs_that_are_positively_selected_in_both_CB-103_vs_DMSO_and_GSI_vs_DMSO_condition; BLOODA_ADV-2023-010380-mmc2.xlsx-Overlap_Pos-Unnamed_7
Caption: Supplemental Data 1

Paper: PMC10589794
